Source: Rummagene, which extracts columns of genes from supplementary tables. Genes are given as human symbols even where the study used another organism, and not in the table's order.

Genes (7): BMAL1, CLOCK, CRY1, CRY2, PER1, PER2, PER3
Column: 41698_2024_Article_530.nxml-Table_1-Unnamed_0

Paper: PMC10879494
